Source: Rummagene, which extracts columns of genes from supplementary tables. Genes are given as human symbols even where the study used another organism, and not in the table's order.

Genes (526): AAK1 ABL1 ABL2 ABR ACTR2 ACVR1 ACVR1B ACVR1C ACVR2A ACVR2B ACVRL1 ADCK1 ADCK2 ADCK5 AKT1 AKT2 AKT3 ALK ALPK1 ALPK2 ALPK3 AMHR2 ANKK1 ARAF ATM ATR AURKA AURKB AURKC AXL BAZ1A BAZ1B BCKDK BCR BLK BLVRA BMP2K BMPR1A BMPR1B BMPR2 BMX BRAF BRD2 BRD3 BRD4 BRDT BRSK1 BRSK2 BTK BUB1 BUB1B CAMK1 CAMK1D CAMK1G CAMK2A CAMK2B CAMK2D CAMK4 CAMKK1 CAMKK2 CAMKV CASK CDC42BPA CDC42BPB CDC42BPG CDC7 CDK10 CDK11A CDK13 CDK14 CDK15 CDK16 CDK17 CDK18 CDK19 CDK2 CDK20 CDK3 CDK4 CDK5 CDK6 CDK7 CDK8 CDK9 CDKL1 CDKL2 CDKL3 CDKL4 CDKL5 CERT1 CHEK1 CHEK2 CHUK CILK1 CIT CLK1 CLK2 CLK3 CLK4 CNKSR2 COQ8A COQ8B CSF1R CSK CSNK1A1 CSNK1A1L CSNK1D CSNK1E CSNK1G1 CSNK1G2 CSNK1G3 CSNK2A1 CSNK2A2 DAPK1 DAPK2 DAPK3 DCLK2 DCLK3 DDR1 DDR2 DMPK DSTYK DYRK1A DYRK1B DYRK2 DYRK3 DYRK4 EEF2K EGFR EIF2AK1 EIF2AK2 EIF2AK3 EIF2AK4 EPHA1 EPHA10 EPHA2 EPHA3 EPHA4 EPHA5 EPHA6 EPHA7 EPHA8 EPHB1 EPHB2 EPHB3 EPHB4 EPHB6 ERBB2 ERBB3 ERBB4 ERN1 ERN2 FAM20A FAM20B FAM20C FASTK FER FES FGFR1 FGFR2 FGFR3 FGFR4 FGR FLT1 FLT3 FLT4 FPGT FRK FYN GAK GCK GRK1 GRK2 GRK3 GRK4 GRK5 GRK6 GRK7 GSK3A GSK3B GTF2F1 GUCY2C GUCY2D GUCY2F HASPIN HCK HIPK1 HIPK2 HIPK3 HIPK4 HUNK IGF1R IKBKB IKBKE ILK INSR INSRR IRAK1 IRAK2 IRAK3 IRAK4 ITK JAK1 JAK2 JAK3 KDR KIT KRAS KSR1 KSR2 LATS1 LATS2 LCK LIMK1 LIMK2 LMTK1 LMTK2 LMTK3 LRRK1 LRRK2 LTK LYN MAK MAP2K1 MAP2K2 MAP2K3 MAP2K4 MAP2K5 MAP2K6 MAP2K7 MAP3K1 MAP3K10 MAP3K11 MAP3K12 MAP3K13 MAP3K14 MAP3K19 MAP3K2 MAP3K20 MAP3K3 MAP3K4 MAP3K5 MAP3K6 MAP3K7 MAP3K8 MAP3K9 MAP4K1 MAP4K2 MAP4K3 MAP4K4 MAP4K5 MAPK1 MAPK10 MAPK11 MAPK12 MAPK13 MAPK14 MAPK15 MAPK3 MAPK4 MAPK6 MAPK7 MAPK8 MAPK9 MAPKAPK2 MAPKAPK3 MAPKAPK5 MARK1 MARK2 MARK3 MARK4 MAST1 MAST2 MAST3 MASTL MATK MELK MERTK MET MINK1 MKNK1 MKNK2 MLKL MOS MST1R MTOR MUSK MYLK MYLK2 MYLK3 MYLK4 MYO3A MYO3B NDRG1 NEK1 NEK10 NEK11 NEK2 NEK3 NEK4 NEK5 NEK6 NEK7 NEK8 NEK9 NLK NLRP6 NME3 NME4 NME5 NME6 NPR1 NPR2 NRBP1 NRBP2 NRK NTRK1 NTRK2 NTRK3 NUAK1 NUAK2 OBSCN OXSR1 PAK1 PAK2 PAK3 PAK4 PAK5 PAK6 PAN3 PASK PBK PDGFRA PDGFRB PDIK1L PDK1 PDK3 PDK4 PDPK1 PEAK1 PHKG1 PHKG2 PIK3R4 PIM1 PIM2 PIM3 PINK1 PKDCC PKMYT1 PKN1 PKN2 PKN3 PLAU PLK1 PLK2 PLK3 PLK4 PNCK POMK PRAG1 PRKAA1 PRKAA2 PRKACA PRKACB PRKACG PRKCA PRKCD PRKCE PRKCG PRKCH PRKCI PRKCQ PRKCZ PRKD1 PRKD2 PRKD3 PRKDC PRKG1 PRKG2 PRKX PRP4K PSKH1 PSKH2 PTK2 PTK2B PTK6 PTK7 PXK RAF1 RET RIOK1 RIOK2 RIOK3 RIPK1 RIPK2 RIPK3 RIPK4 RNASEL ROCK1 ROCK2 ROR1 ROR2 ROS1 RPA1 RPA3 RPL15 RPS6KA1 RPS6KA2 RPS6KA3 RPS6KA4 RPS6KA5 RPS6KA6 RPS6KB1 RPS6KB2 RPS6KC1 RPS6KL1 RSKR RYK SBK1 SBK2 SCYL1 SCYL2 SCYL3 SGK1 SGK2 SGK3 SIK1 SIK2 SIK3 SLK SMG1 SNRK SRC SRM SRMS SRPK1 SRPK2 SRPK3 STK10 STK11 STK16 STK17A STK17B STK24 STK25 STK26 STK3 STK31 STK32A STK32B STK32C STK33 STK35 STK36 STK38L STK39 STK4 STK40 STKLD1 STRADA STRADB STYK1 SYK TAF1 TAF10 TAF1L TAOK1 TAOK2 TAOK3 TBCK TBK1 TEC TEK TESK1 TESK2 TEX14 TGFBR1 TGFBR2 TIE1 TLK1 TLK2 TNIK TNK1 TNK2 TNNI3K TP53RK TRIB1 TRIB2 TRIB3 TRIM24 TRIM28 TRIM33 TRIM66 TRIO TRPM6 TRPM7 TRRAP TSSK1B TSSK2 TSSK3 TSSK4 TSSK6 TTBK1 TTBK2 TTC9B TTK TTN TXK TYK2 TYRO3 UHMK1 ULK1 ULK2 ULK3 ULK4 VRK1 VRK2 VRK3 WEE1 WHR1 WNK1 WNK2 WNK3 WNK4 YES1 ZAP70
Column: NIHMS790102-supplement-supp_table1.xlsx-Supplementary_Table_1-Gene_Symbol
Caption: genes whose inhibition sensitizes KRAS-mutant lung cancer cells to the FDA-approved MEK inhibitor trametinib (**Supplementary Table 1**)

Paper: PMC4939262
